Paper: PMC12304917
Source: Rummagene, which extracts columns of genes from supplementary tables. Genes are given as human symbols even where the study used another organism, and not in the table's order.

Column: mmc2.xlsx-3_repeats_integration-Supplementary_Table_3_LC-MS_data_of_RACK7_IP_related_to_Figure_6
Genes (2187): AAMP, AARS1, ABCB6, ABCE1, ABCF1, ABCF2, ABCF3, ABHD10, ABI1, ABL1, ABTB2, ACAA1, ACAA2, ACACA, ACAD9, ACADM, ACADVL, ACAP2, ACAT1, ACAT2, ACBD3, ACIN1, ACLY, ACO2, ACOX1, ACOX3, ACP1, ACSL3, ACTA1, ACTA2, ACTB, ACTC1, ACTG1, ACTG2, ACTN1, ACTN4, ACTR1A, ACTR1B, ACTR2, ACTR3, ADAM17, ADAR, ADD1, ADK, ADNP, ADRM1, ADSL, AFDN, AFG3L2, AGAP1, AGAP3, AGFG1, AHCY, AHCYL1, AHCYL2, AHNAK, AHSA1, AHSG, AIFM1, AIMP1, AIMP2, AIP, AJM1, AKAP1, AKAP13, AKAP8, AKT1, AKT2, ALB, ALDH18A1, ALDH4A1, ALDH7A1, ALDOA, ALDOC, ALG1, ALG2, ALG8, ALYREF, ANAPC4, ANKLE2, ANLN, ANP32A, ANP32B, ANP32E, ANXA2, ANXA4, ANXA5, ANXA6, ANXA7, AP1B1, AP1G1, AP1M1, AP1M2, AP1S1, AP2A1, AP2A2, AP2B1, AP2M1, AP3B1, AP3D1, AP3S1, APBA1, APEX1, API5, APMAP, APOA1, APPL1, APRT, ARCN1, ARF1, ARF3, ARF4, ARF5, ARF6, ARFGAP1, ARFGAP2, ARFIP1, ARFIP2, ARG1, ARHGAP1, ARHGAP35, ARHGAP6, ARHGDIA, ARHGEF1, ARL6IP1, ARL6IP4, ARL8B, ARPC1B, ARPC2, ARPC3, ARPC4, ASAP1, ASMTL, ASNS, ASS1, ATAD3A, ATAD3B, ATG4B, ATIC, ATL3, ATP1A1, ATP1A4, ATP1B1, ATP1B3, ATP2A1, ATP2A2, ATP2A3, ATP2B1, ATP2B4, ATP5F1A, ATP5F1B, ATP5F1C, ATP5F1D, ATP5MF, ATP5MG, ATP5MK, ATP5PB, ATP5PD, ATP5PO, ATP6V0A1, ATP6V0D1, ATP6V1G1, ATP6V1H, ATXN10, ATXN2, ATXN2L, AUH, AUP1, AZGP1, BAG3, BAG6, BAIAP2L1, BASP1, BAZ1A, BCAP31, BCAS1, BCKDK, BCLAF1, BIRC6, BLMH, BLVRA, BLVRB, BOP1, BRD2, BRD3, BRD4, BRI3BP, BRIP1, BST2, BTF3, BUB3, BUD31, BZW1, BZW2, C11orf98, C1QBP, C3, C4A, C4B, C8orf33, CACYBP, CAD, CALD1, CALM1, CALM2, CALM3, CALML3, CALML5, CALR, CALU, CAMK2A, CAMK2B, CAMK2D, CAMK2G, CAMSAP2, CAMSAP3, CAND1, CANX, CAP1, CAPG, CAPN1, CAPRIN1, CAPZA1, CAPZA2, CAPZB, CARM1, CASKIN1, CASKIN2, CASP14, CAT, CBR1, CBR3, CBX1, CBX3, CBX5, CC2D1A, CCAR1, CCAR2, CCDC124, CCDC47, CCDC6, CCL21, CCNI2, CCNT1, CCT2, CCT3, CCT4, CCT5, CCT6A, CCT6B, CCT7, CCT8, CD2AP, CD59, CD9, CDC16, CDC37, CDC42, CDC42BPB, CDC5L, CDH1, CDK1, CDK11A, CDK11B, CDK4, CDK9, CDKL5, CDSN, CDYL, CEP43, CEP97, CERS2, CFAP43, CFAP77, CFL1, CFL2, CGGBP1, CHCHD3, CHD4, CHLSN, CHMP2B, CHMP4B, CHMP6, CHORDC1, CHTOP, CIAO1, CISD2, CKAP4, CKAP5, CKB, CKMT1A, CKMT2, CLCC1, CLDN3, CLDN4, CLIC1, CLINT1, CLN6, CLNS1A, CLPB, CLPP, CLPTM1, CLPX, CLTA, CLTC, CLTCL1, CLU, CLUH, CMPK1, CNBP, CNDP2, CNNM4, CNOT1, CNOT12, CNOT6, CNOT6L, CNP, COMMD3, COMT, COPA, COPB1, COPB2, COPE, COPG1, COPG2, COPS2, COPS4, COPZ1, CORO1A, CORO1B, CORO1C, CORO7, COX4I1, COX5B, COX6C, COXFA4, CPNE1, CPNE2, CPNE3, CPS1, CPSF1, CPSF2, CPSF3, CPSF6, CPSF7, CPT1A, CRABP2, CRIP2, CRNKL1, CROCC, CS, CSDE1, CSE1L, CSK, CSNK1A1, CSNK2A1, CSNK2A2, CSNK2A3, CSNK2B, CSPP1, CSRP1, CSTA, CSTF1, CSTF2, CSTF3, CTBP1, CTBP2, CTNNA1, CTNNA2, CTNNB1, CTNNBL1, CTNND1, CTPS1, CTSD, CTTN, CTU2, CUL1, CUL2, CUL3, CUL4A, CUL4B, CUX1, CYB5R1, CYB5R3, CYC1, CYCS, CYFIP1, CYFIP2, CYP51A1, DAAM1, DAP3, DAPK1, DAPK3, DARS1, DARS2, DBN1, DBNL, DCAF1, DCAF7, DCD, DCTN1, DCTN2, DCXR, DDB1, DDOST, DDX1, DDX17, DDX19A, DDX19B, DDX20, DDX21, DDX23, DDX24, DDX39A, DDX39B, DDX3X, DDX3Y, DDX41, DDX42, DDX46, DDX5, DDX6, DECR1, DECR2, DEK, DENND4C, DENND5B, DENR, DERL1, DHCR24, DHCR7, DHRS13, DHTKD1, DHX15, DHX29, DHX36, DHX38, DHX57, DHX9, DIAPH1, DIP2A, DIP2B, DIS3, DIS3L2, DKC1, DLAT, DLD, DLG1, DLG5, DLST, DMD, DNAAF5, DNAJA1, DNAJA2, DNAJA3, DNAJB1, DNAJB11, DNAJB12, DNAJB4, DNAJB6, DNAJC13, DNAJC2, DNAJC7, DNAJC8, DNAJC9, DNM1, DNM1L, DNM2, DNMT1, DNPEP, DOCK7, DPM1, DPP3, DPYSL2, DRG1, DSC1, DSG1, DSP, DSTN, DTD1, DTYMK, DYNC1H1, DYNC1I2, DYNC1LI1, DYNC1LI2, DYNLL1, DYNLL2, DYNLT1, EBP, ECH1, ECHS1, ECI1, ECI2, ECPAS, EDC3, EDC4, EDF1, EEF1A1, EEF1A2, EEF1B2, EEF1D, EEF1E1, EEF1G, EEF2, EEFSEC, EFL1, EFTUD2, EHD1, EHD4, EIF1, EIF1AX, EIF1AY, EIF1B, EIF2A, EIF2AK2, EIF2B1, EIF2B4, EIF2D, EIF2S1, EIF2S2, EIF2S3, EIF2S3B, EIF3A, EIF3B, EIF3C, EIF3CL, EIF3D, EIF3E, EIF3F, EIF3G, EIF3H, EIF3I, EIF3J, EIF3K, EIF3L, EIF3M, EIF4A1, EIF4A2, EIF4A3, EIF4B, EIF4E, EIF4E2, EIF4G1, EIF4G2, EIF4G3, EIF4H, EIF5, EIF5A, EIF5A2, EIF5AL1, EIF5B, EIF6, ELAC2, ELAVL1, ELMO3, ELOB, ELP1, ELP2, EMC1, EMC2, EMC3, EMD, EMG1, EML4, ENAH, ENO1, ENO2, EPB41L5, EPCAM, EPHB4, EPPK1, EPRS1, EPS15, EPS15L1, ERCC1, ERH, ERLIN1, ERLIN2, ERMP1, ERO1A, ERP29, ERP44, ESD, ESRP1, ESRP2, ESYT1, ESYT2, ETF1, ETFA, ETFB, ETFDH, EVPL, EWSR1, EXD2, EXOC4, EXOC6, EXOC7, EXOSC10, EXOSC3, EXOSC4, EXOSC7, EXOSC9, EZR, F2, FABP5, FAF2, FAM120A, FAM186A, FAM91A1, FAR1, FARSA, FARSB, FASN, FASTKD2, FASTKD4, FAT3, FAU, FBL, FBP1, FDFT1, FDPS, FECH, FEN1, FH, FIP1L1, FIS1, FKBP10, FKBP15, FKBP3, FKBP4, FKBP5, FKBP8, FLG2, FLII, FLNA, FLNB, FLOT2, FRMD8, FRS2, FSCN1, FTH1, FUBP1, FUBP3, FUS, FXR1, FXR2, G3BP1, G3BP2, G6PD, GADD45GIP1, GALK1, GALNT3, GANAB, GAPDH, GAPDHS, GAR1, GARS1, GART, GATA3, GATAD2A, GATAD2B, GATD3, GBF1, GCLM, GCN1, GDI1, GDI2, GEMIN5, GET3, GFM1, GFPT1, GFRA1, GGH, GIPC1, GIT1, GIT2, GLG1, GLO1, GLOD4, GLRX3, GLS, GLUD1, GLUD2, GMPS, GNA11, GNA13, GNAI2, GNAI3, GNAS, GNB1, GNB2, GNB4, GNL1, GNPNAT1, GOLIM4, GOLPH3, GORASP2, GOSR2, GOT2, GPHN, GPI, GRB2, GRHL2, GRN, GRPEL1, GRSF1, GRWD1, GSK3B, GSN, GSPT1, GSPT2, GSR, GSTK1, GSTM3, GSTO1, GTF2F1, GTF2I, GTF2IRD2, GTF2IRD2B, GTF3C1, GTF3C4, GTPBP4, H1-0, H1-2, H1-4, H1-5, H2AC18, H2AC20, H2AC21, H2AX, H2AZ1, H2AZ2, H2BC13, H3-3A, H3-7, H3C1, H3C15, H4C1, HABP4, HACD3, HACL1, HACL2, HADHA, HADHB, HAO1, HARS1, HARS2, HAT1, HBB, HBD, HBE1, HBG1, HBG2, HCFC1, HDAC1, HDAC2, HDGF, HDHD5, HDLBP, HEATR5B, HEATR6, HECTD1, HEXIM1, HGS, HIBADH, HID1, HIGD1A, HK1, HK2, HLA-A, HLA-C, HM13, HMCES, HMGA1, HMGB1, HMGB2, HMGB3, HMGCS1, HMOX2, HMX3, HNRNPA0, HNRNPA1, HNRNPA1L2, HNRNPA1L3, HNRNPA2B1, HNRNPA3, HNRNPAB, HNRNPC, HNRNPCL1, HNRNPCL3, HNRNPCL4, HNRNPD, HNRNPDL, HNRNPF, HNRNPH1, HNRNPH2, HNRNPH3, HNRNPK, HNRNPL, HNRNPLL, HNRNPM, HNRNPR, HNRNPU, HNRNPUL1, HNRNPUL2, HOOK1, HOOK2, HP1BP3, HPN, HPRT1, HPX, HRG, HRNR, HSD17B10, HSD17B4, HSDL2, HSP90AA1, HSP90AB1, HSP90B1, HSPA14, HSPA1A, HSPA1B, HSPA4, HSPA4L, HSPA5, HSPA8, HSPA9, HSPB1, HSPBP1, HSPD1, HSPE1, HSPH1, HTATSF1, HTT, HYOU1, IARS1, IARS2, IDH1, IDH2, IDH3A, IDH3B, IDI1, IGL, IGLL1, IGSF3, ILF2, ILF3, IMMT, IMPDH1, IMPDH2, INF2, INTS1, INTS13, INTS3, IPO11, IPO4, IPO5, IPO7, IPO8, IPO9, IQGAP1, IRF2BP1, IRF2BP2, IRF2BPL, ISOC1, ISY1, ITCH, ITGB1, ITPK1, ITPR2, ITSN2, JAGN1, JPT2, JUP, KANK2, KARS1, KCTD10, KDM1A, KDM5C, KEAP1, KHDRBS1, KHSRP, KIF23, KIF2C, KIF5B, KIFBP, KLC1, KLC2, KLC4, KLHDC4, KMT2C, KPNA1, KPNA2, KPNA3, KPNA4, KPNA6, KPNB1, KPRP, KRT1, KRT10, KRT14, KRT16, KRT17, KRT18, KRT19, KRT2, KRT28, KRT4, KRT5, KRT6A, KRT6B, KRT6C, KRT7, KRT72, KRT73, KRT77, KRT78, KRT8, KRT80, KRT9, KRTAP13-3, KRTAP13-4, KTN1, L2HGDH, L3MBTL2, LAD1, LAMTOR1, LANCL1, LAP3, LARP1, LARP4, LARP4B, LARS1, LAS1L, LASP1, LCP1, LDHA, LDHAL6A, LDHAL6B, LEO1, LETM1, LGALS1, LILRA5, LILRB4, LIMA1, LIMS1, LIMS2, LMAN1, LMAN2, LMNA, LMNB1, LMNB2, LMO7, LONP1, LONP2, LORICRIN, LPCAT1, LPP, LRCH3, LRPPRC, LRRC1, LRRC47, LRRC59, LRWD1, LSG1, LSM12, LSM14A, LSM14B, LSM2, LSS, LTA4H, LTF, LUC7L, LUC7L2, LUC7L3, LUZP1, LXN, LYPLA2, LYZ, M6PR, MACROH2A1, MACROH2A2, MAGED1, MAGED2, MAGOH, MAGOHB, MAGT1, MAP2K1, MAP2K2, MAP2K3, MAP4, MAPK1, MAPK3, MAPRE1, MAPRE3, MAPT, MARK2, MARK3, MARS1, MAT2A, MATR3, MBD2, MBD3, MBOAT7, MCAT, MCCC2, MCM2, MCM3, MCM4, MCM5, MCM6, MCM7, MCMBP, MCTS1, MCTS2, MDGA1, MDH1, MDH2, MEF2A, MEF2C, MEF2D, MEPCE, MESD, METAP1, METAP2, MGA, MGMT, MGST1, MIF, MISP, MLEC, MLH1, MLPH, MMGT1, MMP23B, MMS19, MOB1A, MOB1B, MOB4, MOGS, MON2, MORC2, MOSPD2, MPP7, MRE11, MRPL1, MRPL11, MRPL12, MRPL14, MRPL15, MRPL16, MRPL18, MRPL37, MRPL38, MRPL4, MRPL58, MRPS17, MRPS18B, MRPS22, MRPS23, MRPS27, MRPS28, MRPS31, MRPS34, MRPS35, MRPS7, MRPS9, MRTFA, MRTFB, MRTO4, MSH2, MSH6, MSI2, MSMO1, MSN, MT-ATP6, MT-CO2, MTA1, MTA2, MTA3, MTCH2, MTDH, MTHFD1, MTHFD1L, MTHFD2, MTPN, MTX1, MYADM, MYH10, MYH14, MYH3, MYH9, MYL12A, MYL12B, MYL6, MYL6B, MYL9, MYO16, MYO18B, MYO1B, MYO1C, MYO5A, MYO5B, MYO5C, MYO6, MYOF, NAA10, NAA15, NAA25, NACA, NACC1, NAGK, NAMPT, NANS, NAP1L1, NAP1L4, NAPA, NAPG, NARS1, NASP, NAT10, NCAPD2, NCAPG, NCAPH, NCBP1, NCBP3, NCDN, NCKAP1, NCOA3, NDUFS1, NDUFS2, NDUFS3, NEDD1, NEK9, NELFA, NELFB, NELFCD, NELFE, NFAT5, NFIC, NFKB2, NFS1, NHERF1, NHERF2, NIBAN2, NIFK, NIPSNAP1, NMD3, NME1, NME2, NMT1, NOB1, NOD1, NOLC1, NOMO1, NOMO2, NOMO3, NONO, NOP58, NOSIP, NPC1, NPEPPS, NPLOC4, NPM1, NQO1, NR2F1, NR3C1, NRAS, NRBP1, NSDHL, NSF, NSUN2, NTPCR, NUBPL, NUCKS1, NUCLEOLIN, NUDC, NUDCD1, NUDCD2, NUDT12, NUDT21, NUFIP2, NUMA1, NUMB, NUP155, NUP188, NUP205, NUP210, NUP35, NUP37, NUP50, NUP54, NUP88, NUP93, NXF1, OAT, OCLN, OGDH, OGDHL, OGT, OLA1, OPA1, ORC3, ORMDL1, ORMDL2, OSBP, OSBPL9, OSTC, OSTF1, OTUB1, OTUD6B, OXA1L, P4HA1, P4HB, PA2G4, PABPC1, PABPC1L, PABPC3, PABPC4, PABPC4L, PABPC5, PABPN1, PACSIN2, PACSIN3, PAFAH1B1, PAICS, PAIP1, PAK2, PAK3, PAK4, PALLD, PAPSS1, PAPSS2, PARD6B, PARP1, PARP12, PAWR, PC, PCBP1, PCBP2, PCBP3, PCDH19, PCK2, PCM1, PCMT1, PCNA, PCNX3, PCYT1A, PCYT1B, PDAP1, PDCD10, PDCD4, PDCD6, PDCD6IP, PDE4A, PDHA1, PDHB, PDHX, PDIA3, PDIA4, PDIA6, PDLIM1, PDLIM7, PDS5A, PDS5B, PDXDC1, PEBP1, PELP1, PEX1, PFDN2, PFDN4, PFDN5, PFKL, PFKM, PFKP, PFN1, PFN2, PGAM1, PGAM2, PGAM5, PGD, PGK1, PGRMC1, PGRMC2, PHAX, PHB1, PHB2, PHF5A, PHGDH, PI4KA, PICALM, PIGT, PIH1D1, PIK3R1, PIN4, PITPNB, PITRM1, PKIB, PKLR, PKM, PKN2, PKP3, PLAA, PLCD3, PLCG1, PLEC, PLEKHF1, PLIN3, PLK1, PLOD1, PLOD3, PLRG1, PLS1, PLS3, PMM2, PMPCA, PMPCB, PMVK, PNN, PNPLA6, PNPLA7, PNPT1, POGZ, POLD1, POLD2, POLDIP2, POLDIP3, POLR1C, POLR2B, POLR3D, PON2, POP1, POR, PPA1, PPA2, PPIA, PPIAL4A, PPIAL4C, PPIAL4D, PPIAL4E, PPIAL4F, PPIAL4G, PPIAL4H, PPIB, PPID, PPIH, PPM1G, PPME1, PPP1CA, PPP1CB, PPP1CC, PPP1R12A, PPP2CA, PPP2CB, PPP2R1A, PPP2R2A, PPP2R2C, PPP2R5D, PPP3CA, PPP3CB, PPP4C, PPP4R3A, PPP5C, PPP6C, PPP6R3, PRAME, PRC1, PRCC, PRDX1, PRDX2, PRDX3, PRDX4, PRDX5, PRDX6, PREB, PREX1, PRIM1, PRKACA, PRKAR1A, PRKCD, PRKCI, PRKCSH, PRKCZ, PRKDC, PRMT1, PRMT5, PRMT8, PRPF19, PRPF3, PRPF31, PRPF4, PRPF6, PRPF8, PRPS1, PRPS2, PRSS1, PRSS3, PRSS57, PRXL2A, PSIP1, PSMA1, PSMA3, PSMA4, PSMA5, PSMA6, PSMA7, PSMA8, PSMB1, PSMB2, PSMB3, PSMB5, PSMB6, PSMB7, PSMC1, PSMC2, PSMC3, PSMC4, PSMC5, PSMC6, PSMD1, PSMD10, PSMD11, PSMD12, PSMD13, PSMD14, PSMD2, PSMD3, PSMD4, PSMD5, PSMD6, PSMD7, PSMD8, PSMD9, PSME1, PSME2, PSME3, PSPC1, PTBP1, PTBP3, PTCD3, PTGES3, PTGFRN, PTMA, PTP4A1, PTP4A2, PTPA, PTPN1, PTRH2, PUF60, PURB, PUS7, PXN, PYCR1, PYCR2, PYCR3, PYGB, PYM1, QARS1, RAB10, RAB11A, RAB11B, RAB12, RAB13, RAB14, RAB18, RAB1A, RAB1B, RAB21, RAB22A, RAB25, RAB27A, RAB27B, RAB2A, RAB2B, RAB31, RAB34, RAB35, RAB3A, RAB3D, RAB5A, RAB5B, RAB5C, RAB6A, RAB6B, RAB7A, RAB8A, RABGAP1, RABL6, RAC1, RACK1, RAD21, RAD23A, RAD23B, RAD50, RAE1, RALA, RALY, RAN, RANBP1, RANBP2, RANBP6, RANGAP1, RAP1A, RAP1B, RAPH1, RARS1, RBBP4, RBBP7, RBM14, RBM22, RBM25, RBM39, RBM4, RBM46, RBM47, RBM4B, RBM8A, RBMX, RBMXL1, RBX1, RCC1, RCC2, RCOR1, RDH11, RDH13, RDX, RECQL, REEP5, RELCH, RER1, RFC1, RFC2, RFC3, RFC4, RFC5, RHEB, RHOA, RHOC, RHOG, RHOT2, RIC8A, RING1, RMND1, RNF114, RNF213, RNF40, RNH1, RNPEP, RO60, ROPN1L, RPA1, RPA2, RPAP3, RPIA, RPL10, RPL10A, RPL10L, RPL11, RPL12, RPL13, RPL13A, RPL14, RPL15, RPL17, RPL18, RPL18A, RPL19, RPL21, RPL22, RPL22L1, RPL23, RPL23A, RPL24, RPL26, RPL26L1, RPL27, RPL27A, RPL28, RPL29, RPL3, RPL30, RPL31, RPL32, RPL34, RPL35, RPL35A, RPL36, RPL36A, RPL36AL, RPL37A, RPL38, RPL39, RPL4, RPL5, RPL6, RPL7, RPL7A, RPL8, RPL9, RPLP0, RPLP1, RPLP2, RPN1, RPN2, RPRD1B, RPS10, RPS11, RPS12, RPS13, RPS14, RPS15, RPS15A, RPS16, RPS17, RPS18, RPS19, RPS2, RPS20, RPS23, RPS24, RPS25, RPS26, RPS27, RPS27A, RPS27L, RPS28, RPS29, RPS3, RPS3A, RPS4X, RPS4Y1, RPS4Y2, RPS5, RPS6, RPS6KA1, RPS6KA3, RPS6KB1, RPS7, RPS8, RPS9, RPSA, RPSA2, RRBP1, RRM1, RRM2, RTCB, RTF2, RTKN, RTN3, RTN4, RTRAF, RUFY1, RUVBL1, RUVBL2, S100A14, S100A8, S100A9, SACK1B, SACK1D, SACK1H, SAFB, SAFB2, SAMM50, SAP18, SAP30BP, SAR1A, SAR1B, SARNP, SARS1, SARS2, SART1, SART3, SBDS, SCAMP1, SCAMP2, SCAMP3, SCAP, SCD, SCFD1, SCP2, SCRIB, SCYL1, SCYL2, SCYL3, SDHA, SDHB, SEC11A, SEC13, SEC22B, SEC23A, SEC23B, SEC23IP, SEC24C, SEC31A, SEC61A1, SEC61B, SELENOI, SEMA4C, SEPTIN10, SEPTIN11, SEPTIN2, SEPTIN6, SEPTIN7, SEPTIN8, SEPTIN9, SERBP1, SERINC3, SERPINB12, SERPINC1, SERPINH1, SET, SETD3, SETSIP, SF1, SF3A1, SF3A3, SF3B1, SF3B2, SF3B3, SF3B4, SFN, SFPQ, SFXN1, SFXN3, SH3GL1, SH3PXD2B, SHC1, SHMT2, SHROOM3, SHTN1, SIN3A, SIPA1L2, SIRT5, SKIC2, SKP1, SLC16A1, SLC1A5, SLC25A1, SLC25A10, SLC25A11, SLC25A12, SLC25A13, SLC25A22, SLC25A24, SLC25A3, SLC25A4, SLC25A5, SLC25A6, SLC27A2, SLC27A3, SLC27A4, SLC29A1, SLC2A1, SLC2A14, SLC2A3, SLC35E1, SLC39A14, SLC39A7, SLC3A2, SLC5A6, SLC7A5, SLIRP, SLK, SLMAP, SMARCA2, SMARCA4, SMARCA5, SMARCAL1, SMARCB1, SMARCC1, SMARCC2, SMARCD2, SMARCE1, SMC1A, SMC2, SMC3, SMC4, SMG6, SMG8, SMN1, SMTN, SMU1, SMYD5, SND1, SNRNP200, SNRNP40, SNRNP70, SNRPA, SNRPA1, SNRPB, SNRPB2, SNRPC, SNRPD1, SNRPD2, SNRPD3, SNRPE, SNRPN, SNTB2, SNW1, SNX1, SNX2, SNX27, SNX5, SNX6, SORD, SP100, SPATA31D3, SPATA31D4, SPATA7, SPCS1, SPCS2, SPCS3, SPECC1, SPG21, SPINT2, SPR, SPTAN1, SPTBN1, SPTBN2, SPTBN4, SPTLC1, SPTLC2, SQLE, SQSTM1, SRC, SRM, SRP14, SRP19, SRP54, SRP68, SRP72, SRPK1, SRPK2, SRPRB, SRRM1, SRRT, SRSF1, SRSF10, SRSF11, SRSF2, SRSF3, SRSF4, SRSF5, SRSF6, SRSF7, SRSF8, SRSF9, SSB, SSBP1, SSR1, SSR3, SSR4, SSRP1, ST13, ST14, STAG2, STAM, STAM2, STAMBP, STARD10, STAT1, STAT5A, STAT5B, STAU1, STIP1, STK10, STK24, STK26, STK3, STOM, STOML2, STON2, STRAP, STRIP1, STRIP2, STRN, STRN3, STRN4, STT3A, STT3B, STUB1, STX5, STX6, STX7, STXBP2, STXBP3, SUB1, SUCLA2, SUCLG1, SUGT1, SULT2B1, SUMO1, SUMO2, SUMO3, SUPT16H, SUPT5H, SUPT6H, SURF4, SVIL, SYNCRIP, SYNE1, SYNGR2, SYPL1, SYTL2, TACC3, TACO1, TAF15, TAGLN2, TALDO1, TAOK1, TAOK3, TARDBP, TARS1, TARS2, TBC1D2, TBC1D5, TBCB, TBCD, TBK1, TBL1X, TBL1XR1, TBL1Y, TBL2, TBL3, TCAF1, TCEA1, TCERG1, TCOF1, TCP1, TDRD7, TECR, TES, TF, TFAM, TFAP2A, TFAP2B, TFAP4, TFG, TFRC, TGM3, THBS1, THEM6, THNSL1, THOC2, THOC6, THOC7, THRAP3, THUMPD1, THUMPD3, TIA1, TIAL1, TIGAR, TIMM44, TIMM50, TJP1, TJP2, TJP3, TK1, TKFC, TKT, TLE3, TLN1, TM9SF2, TM9SF3, TMED10, TMED7, TMED9, TMEM109, TMEM165, TMEM192, TMEM205, TMEM207, TMEM218, TMEM33, TMEM43, TMOD1, TMOD3, TMPO, TMPRSS13, TMT1A, TMX1, TMX2, TNPO1, TNPO2, TNPO3, TOMM34, TOMM70, TOP1, TOP2A, TOP2B, TOR1AIP1, TOR1AIP2, TPD52, TPD52L1, TPD52L2, TPI1, TPM3, TPM4, TPP1, TPP2, TPT1, TRA2A, TRA2B, TRAFD1, TRAP1, TRAPPC8, TRARG1, TRIM21, TRIM24, TRIM25, TRIM28, TRIM32, TRIM33, TRIP13, TRIP4, TRIP6, TRIR, TRMT1, TRMT10C, TSFM, TSG101, TSLIG3A, TSLIG3B, TSN, TSPYL5, TSR1, TST, TTC3, TTLL12, TTN, TUBA1C, TUBA4A, TUBB, TUBB2A, TUBB3, TUBB4B, TUBB6, TUBG1, TUBG2, TUFM, TWF1, TWF2, TXLNA, TXLNG, TXN, TXNDC17, TXNDC5, TXNL1, TXNRD1, TXNRD2, U2AF1, U2AF1L4, U2AF2, U2SURP, UBA1, UBA2, UBA52, UBA6, UBAP2, UBAP2L, UBE2E1, UBE2I, UBE2L3, UBE2L5, UBE2M, UBE2N, UBE2Q1, UBE2V1, UBE2V2, UBE3C, UBE4A, UBQLN1, UBQLN2, UBTF, UBXN1, UBXN4, UCHL5, UFL1, UFM1, UGDH, UGGT1, UGP2, UHRF1, UNC45A, UNC93B1, UPF1, UPF3B, UQCRC1, UQCRC2, USO1, USP10, USP14, USP19, USP32, USP39, USP5, USP6, USP7, USP8, USP9X, USP9Y, UTRN, UTS2, VAMP2, VAMP3, VAPA, VAPB, VARS1, VAT1, VAV2, VBP1, VCL, VCP, VDAC1, VDAC2, VDAC3, VIM, VKORC1, VMP1, VPS26A, VPS28, VPS29, VPS33A, VPS33B, VPS35, VPS45, VPS4A, VPS4B, VRK1, VTA1, VTI1B, VTN, WARS1, WASF2, WASHC4, WDHD1, WDR1, WDR5, WDR77, WDR82, WWP1, WWP2, XPO1, XPO5, XPO7, XPOT, XRCC5, XRCC6, XRN1, XRN2, YARS1, YBX1, YBX2, YBX3, YES1, YIPF5, YTHDF1, YTHDF2, YTHDF3, YWHAB, YWHAE, YWHAG, YWHAH, YWHAQ, YWHAZ, YY1, ZBTB10, ZC3H11A, ZC3H14, ZC3H15, ZC3HAV1, ZFR, ZHX2, ZMPSTE24, ZMYND8, ZNF185, ZNF207, ZNF217, ZNF469, ZNF592, ZNF598, ZNF687, ZNF839, ZP2, ZPR1, ZRANB2, ZYX
